Paper: PMC6975549 (part 6 of 11)
Gene lists read by software from the paper's tables and supplementary files (Rummagene). Names were converted to human gene symbols, whatever the organism studied; row order is not kept.

Column: pcbi.1007607.s010.xlsx-Colon-Unnamed_0
Genes (2163): ARL4C, SERPINB4, CRABP1, PLPP3, TCEAL5, PHGDH, PCSK1N, COL6A3, ALDOB, CLEC2B, TMEM200B, PLAT, CD302, LHFPL6, MEIS1, SLC25A18, ZNF738, NEURL1B, GRB7, DENND2D, UCP2, CD99, C8G, GALNT7, OMD, TESC, ITGB8, PTPN13, ATP13A4, KIF5A, OLFM1, GLIPR2, RNASE2, MAGEA4, HES5, PCED1B, PLA2G2A, USP53, CAMP, CCDC146, CA9, NTNG2, PTGER1, NPR3, NLGN3, PCDH9, PARP8, IL17RB, CYP17A1, MYL9, CA2, PGAP4, CYP11A1, PRAME, MAP1B, SULT1B1, CTNNA2, CASQ1, MMP3, DMRTA2, DCLK1, CXCL3, TRAF5, ITM2C, ZIC5, ANPEP, TMEM45A, TIMP1, TMEM216, CLDN9, DUSP23, FOXA2, FES, KRT4, PCDHB14, CD8A, MACIR, BIRC3, INHBB, SLC35G2, KCNK15, KIF1A, PDIA3, FRMD5, FHIT, SCGB2A2, THBS2, ADRA2A, ISL1, SRGN, ADH1C, TIMP3, LGR5, EOMES, BHLHE22, APBA2, GRIA3, SERPINB1, AOX1, CYP4F3, ARHGDIB, NRN1, DSG2, CACNG4, CHPT1, PRSS3, ACKR1, FBP1, SHC3, SH3BGR, NCKAP5, SELP, CHST1, ANGPTL4, NECTIN3, MUC15, RFK, POU6F1, PPBP, EIF1AY, GADD45G, SPOCK2, CCND2, GULP1, ENPP2, ADGRL2, UNC5A, HOXA13, TENM2, CYP4B1, TMEM184A, P2RY12, ADCY5, LAPTM5, ENPP5, SOX9, CMTM8, TMEM163, PKP3, CAV1, TMEM151A, SEMA5A, ZNF883, ZNF518B, FGD6, SCN2A, AKR1B10, CTSC, LRRN1, CST2, OLFML3, SPINT2, CCR7, PCDHB5, POGLUT3, PDIA2, DEPTOR, TMPRSS5, FGF1, TSPAN33, ANK3, MT3, B3GALT1, HGD, GFRA1, PPL, AMBP, EDN1, S1PR1, RFLNB, IL1R2, KL, CXCL6, SHISAL1, ADAMTS1, COL9A3, NNAT, REC8, RBP7, ADGRF1, CTSW, DMBT1, GALNT5, CNN3, SHC4, IPCEF1, CTSB, PCP4L1, PLA2G4F, PDGFD, SLC38A3, SCCPDH, LRRC32, RBP4, MGP, AGR3, TRPV2, NAV1, CTSK, ITM2A, CD9, FAM110B, KIF4A, SCGN, BPIFA1, EPHX4, KRT23, CRISP3, SST, MKRN3, TGFA, STAR, HAPLN1, STK26, SPARC, ADA, TUBB2A, SLC38A11, SIX1, ACSM5, TP63, SLC26A11, GALM, FOCAD, ABCC2, GABRP, COL23A1, CPE, PLBD1, TNN, EEF1A2, ID3, SLFN12, SLC16A4, VWDE, SPACDR, M1AP, PPP1R14A, GATA4, IFIT3, AKAP19, MSX1, ABCB1, TPD52, PRR18, SOWAHD, FABP7, TJP2, DCBLD2, BZW2, ELOVL2, CDC42EP5, ANKEF1, PNMA8A, DSC3, CSF2RB, UBE2C, POU5F1, EDARADD, TAC1, TMEM171, POU2AF1, LCP1, STK33, CCL2, ID2, NKAIN1, EBF1, KIF21A, SCN3A, CLGN, AQP9, CCDC181, TIGAR, NDNF, DPYSL3, CYP4F11, MRPS26, BEX3, NICOL1, ENPP4, GSDME, CIMIP1, NR2F2, ERBB3, BTNL9, TRIB2, VEGFC, C12orf56, VGLL3, IGF2BP3, DNAJC12, STXBP6, GPNMB, UBE2E3, LGALS8, PLEKHO1, TREM1, PLPP1, SLC27A6, BAK1, ZNF428, FRZB, BCAN, RNF112, MLPH, CSF1R, OASL, MAGEH1, TMSB15A, GLT8D2, GOLT1A, CDKN3, SPP1, TCN1, NOVA1, EMP2, MELK, MACROD2, SDC4, OMG, MPC1, ELAPOR1, SLC16A6, ITGA2, PDGFRA, RGS7, ANTXR2, F2RL2, PHYHIPL, ENAH, ZNF703, BMP7, ADGRL4, OXTR, OPTN, TPM1, CCL21, TRNP1, HLA-DPA1, PLEKHG4B, LY6E, THBS1, EFEMP1, DIO3, BTG3, MUC13, TENM4, BPGM, ENKD1, CD96, NKAIN4, FADS3, MAOA, BANK1, ITGB5, NPTX2, CDHR5, SIGIRR, PODXL, RARRES2, HPR, H2AC25, RAB31, FGF19, SHROOM2, CXCR6, COL4A2, PRSS12, RERGL, ANTXR1, SESN3, SYNGR3, MEST, STMN2, PRNP, ANKRD35, GINS1, TF, TFPI, KCNJ15, SLC6A12, GPR183, PRR15, S100A10, PRXL2A, BMP5, SDS, BAALC, MT1E, ADCYAP1R1, LEFTY2, PROSER2, PCSK9, TNFAIP6, REG4, FXYD7, SLC34A2, ERAP2, SMOC2, ZYG11A, MSRB2, KRT6C, KRT8, IGFBPL1, NSUN7, SERINC2, UPK1B, HGFAC, MSLN, STUM, CXCL14, PCOLCE2, KLK8, DNAH5, HLA-DRB5, LAMA1, GTSF1, PCYOX1L, ENDOD1, PRDM8, NTN1, SULT1C4, HBQ1, CYP2B6, ATF5, TTK, KRT19, ZNF268, UGT2A3, NCAN, RGS2, CCN1, BHLHA15, FERMT3, TMT1B, NELL2, COL4A5, C9orf40, TIMP4, MAGED1, CD83, FGFBP1, MAN1A1, PRRT4, REN, PI15, HOXD13, SAMD14, PADI3, H1-2, SIGLEC7, BNC1, RNF130, ESM1, CACNA2D1, TTPA, DUSP9, ALDH3B2, PREX2, SERPINE2, CDC42BPG, APLP1, LPAR3, FAM20A, STOX2, ZIC2, ANXA6, TFAP2B, CYSTM1, UGT8, EPSTI1, PARM1, C8orf48, ARHGAP32, PTPRN2, CCND1, CD2, SLC27A5, PAK3, SERPINA6, FGF13, LMO2, BRINP2, DOCK11, C2CD4B, MGMT, PLA2G3, CYP2S1, XDH, LRRC17, PLP1, HSH2D, LCP2, GNG3, TAGLN3, CRYAB, BPIFB1, DDIT4, NFIB, LRRTM4, FBXO32, HES1, POPDC2, MARCO, ELF5, C12orf75, H4C8, KDM5D, PGR, GPR37, CDX1, P4HA3, IL20RA, LCK, COL22A1, GALNT6, ARHGAP18, COL14A1, CHIT1, LY96, PLS1, CLIC3, GFAP, PSCA, SEMA6D, MIB2, IL1A, TMEM47, RAMP1, TNC, JARID2, NUP62CL, ATP1B2, FBXL16, SERPINA1, CTNND2, OCIAD2, SH3BGRL, SPX, ZNF423, COL7A1, ZNF750, MAP1A, TMPRSS3, NNMT, TNNT1, GEM, SLC18B1, FAM20C, PPM1N, CHMP4C, PRSS8, ABHD12B, SCNN1G, MX1, PTGER2, NR5A2, SLC1A3, CAPN6, CFD, DEPP1, DNALI1, RAPGEF4, PRAC1, RCBTB2, ADCY1, SYBU, CAPSL, FOXC1, AMPH, TCF21, COL4A3, LPXN, DISP3, MFAP5, RTN4RL1, SPRR1B, VSIG4, KCNB1, TUSC3, CREB3L3, FST, COL1A1, RAB38, CD1C, VNN1, BARX1, SFTPA2, CA12, PLOD2, SLC6A8, GDPD2, LRP4, ZG16B, POU3F3, ZNF22, CA8, C19orf33, MXRA5, TRPM4, RAB32, H2BC11, MNX1, CST1, DEF6, CSAG1, LRRC3, GPRC5A, SKAP2, KIAA1549L, NPY1R, ATCAY, DDIT4L, PIGR, VWA5A, FNDC1, DIPK1C, ACER2, HSPB8, VCAM1, DSP, ALDH5A1, FFAR2, CDKN1C, SMARCA1, PLEKHG1, AGT, PLK2, ACTR3C, SCARA5, RAB26, C1RL, C4BPA, MMP9, TMEM59L, IL24, NRCAM, POU2AF3, SERPINB7, NGF, KLHL13, ATP8B1, SLC16A3, TMEM218, GJB1, TMEM132B, CFTR, DPP6, TRIB3, PBK, C6orf52, MCAM, CLU, MAGEA1, OLFM4, FAM181A, APOA1, ADM5, EGR1, PLAGL1, CPXM2, CA11, FLT3, TRIP6, SCD, BCHE, SOX8, ALDH3A1, CD247, SLFN11, TMEM35A, TMPRSS4, PLA2G1B, PLPP7, PLAU, LTBP1, AK5, RBBP8, GAD1, RPS4Y1, AGR2, KRT6A, S100A14, KCNMA1, IGFBP3, RGMB, PHGR1, MYBPC1, GRP, PTGS1, CENPV, TSPYL5, LBP, AQP1, BSPRY, EMP1, ELAVL4, GRPR, EMILIN1, SAMHD1, SYT1, KLRB1, PMP2, CSRNP3, DTX4, MORN5, FAM162B, PPP1R3C, CACNG6, PPP2R2C, HPN, CPS1, RHOBTB3, GPC5, B4GALNT3, EVA1C, FOS, H2BC21, BCAT1, HSPH1, COX7A1, ZNF300, SLC35F2, PEA15, SELENOM, ADAM23, CNTN3, SRPK3, HSPA4L, LILRA5, STAT6, MMP7, SMAD1, SLC39A10, MAP7D2, CEACAM6, RALGPS2, CHAD, VANGL2, NUDT11, ELL2, RASSF7, FN1, ADGRG7, TDRP, GP2, ABI3BP, CKS2, FABP3, DPP4, CD55, LOXL1, RASIP1, LPCAT2, ALPP, MAMLD1, MGLL, KANK1, S100A8, PRKD1, GLI3, NDC80, FZD1, PPP1R14D, CORO2A, DSG3, KCNQ3, NMNAT2, BEX1, NDN, CCN2, ZSCAN31, DLK1, TNS4, ZNF311, MFAP2, CHST10, NRIP3, EXOC3L2, ENKUR, PTPRR, SYCP2, PTPRD, LRMDA, PNMA8B, NAV3, NR2F1, CXCL1, MNDA, NTAN1, ADGRG6, BIN2, KIF20A, GPM6A, MMP1, AKR1C3, SAMD13, MYEF2, FXYD3, CMTM5, MUC2, WDR47, JUP, MANEAL, AOAH, GABRE, SYNM, S100A7, LMLN, GPX1, HOMER1, BEGAIN, ACTA2, TSPAN7, PLN, KRT13, ELAVL2, EBF4, RNF128, MANSC1, PACRG, NKAIN2, CPAP, SMIM10, MT1H, ZNF135, ASTN2, VCAN, CHST8, LYPD1, FUCA2, TK1, C1R, KLF2, TMCC3, ENTPD3, F10, MT1G, GDA, ALCAM, PANK1, S100A11, TNFRSF11B, FGF12, SLC3A1, BBOX1, GSAP, CCNE2, ZNF83, SIX2, BMP6, THY1, BHMT2, PSTPIP2, GRIK2, KIF26B, SCG3, GPM6B, CLDN3, LTB, SLITRK2, BMPR2, KIF12, ANXA10, TGM2, KCNN4, VSTM2B, CD3D, SOBP, KHDRBS3, COXFA4L2, HSPA1A, LDLR, PCK1, SACK1A, TPSG1, FREM2, NAT1, KCNK5, GABBR2, SLC22A3, RARRES1, GBP1, SC5D, SNX9, CEBPD, ESPN, MOB3B, UCN2, THSD7A, ZNF600, SLC35F1, EDN2, KLK1, NOP56, GRIA2, CHI3L1, METRNL, HAPLN3, FAM174B, RORA, GDF15, SHOX2, UNC5B, C6, TMPRSS2, JCHAIN, BASP1, PTGES, ELK3, PCSK5, FGF9, POSTN, CALML3, VGF, ADGRL3, GSTZ1, MPZ, TUBB2B, ITGBL1, SFTPD, FGL1, PNMA3, ALDH1A3, ACTN2, LY6H, BNIPL, GCNT3, WDR72, TMEM100, MYLK, DHRS2, PAPSS2, CDHR2, LRP2, TUBA4A, PNMT, GSN, NQO2, SERPINB3, RPP25, S100A6, CLCA2, FZD6, CX3CR1, DGKG, HEY1, ACSS1, AAMDC, SNAP91, TM6SF1, IL7R, HCAR1, CAPN8, TTYH1, SCGB1D2, CRIP2, FLRT3, PDE8B, RELN, MUC5B, BCL2A1, PKP1, PRDX2, NINL, NBEA, CST4, AQP4, TMEM156, PPARG, RNF157, SLC7A4, ADSS1, RTN1, GRAMD2B, SFTPB, MUC1, NAP1L2, PROCR, MEIS2, RPL22L1, LRG1, CYP2C9, APLN, C7, PPP1R9A, SMCO4, TENM3, CADM3, CYP3A5, PHLDB2, PHACTR3, GCH1, CXCL13, UCHL1, NLGN2, CYBA, THRSP, SHISA2, IRX4, NAP1L5, PAQR8, RNF208, SCGB2A1, KCNJ11, EPB41L4A, PLAAT4, MFSD6L, GLB1L2, RAB41, HOMER3, IGFL1, C6orf15, LRRN2, NQO1, C1S, SLC26A9, MGST3, KCTD12, EGFR, TSPAN12, CHRM3, PLXND1, COL8A1, VSTM2L, NES, AOC3, ISG20, TMEM200A, MAP2K6, SLC27A2, ACP5, MMP11, PTH1R, SLC39A2, SQOR, MICU3, APOC1, TCL1A, CFAP90, GABBR1, NANOS3, SULF1, IGF2BP1, TMEM270, CXCL2, SMPD3, GLDC, BIN1, CFAP53, PLIN2, RAB34, SMOC1, FCN1, CPPED1, CCL11, CCNA1, LAPTM4B, PLA2G10, CAVIN3, CD69, APOD, COMP, ORM2, RNASE6, TENT5B, PITX2, SPMIP5, HTATIP2, IER5L, RGS10, PDLIM1, RTL8C, TSPAN8, CHKA, ALDH1A1, CSF3, PDIA5, VLDLR, GAP43, DPYSL4, VXN, DUOXA1, RAB17, SIRPG, RERG, PTER, FABP4, CIART, TMEM121B, CSTA, PCDHB10, TMEM45B, RIPK4, NPW, HOXD8, REG1A, SELENOP, STMN3, IL17D, PCP4, PIEZO2, UGT2B15, PTPRT, SPON2, TEX30, DNM3, BAMBI, KIF26A, IL13RA2, PTGFRN, MAPT, PLEKHB1, OPCML, INA, GAL3ST3, PSD3, MYEOV, MXRA7, KLK12, CRABP2, ITIH2, IL4I1, TWIST1, C1QL4, IDO1, MICAL1, FAM131B, PTGS2, VSIG2, RPL39L, FAP, LTF, S100A4, CXCL5, COL11A2, PLA1A, ETNPPL, MYH7, LGR6, LUM, PLAA, MUC6, IRX3, UST, TUBAL3, HTRA1, PI3, NUPR1, NOL4, CCDC184, TDRD7, KCNK1, CLDN10, SORL1, IL20RB, CHGA, SCPEP1, LRRC34, FAM241A, MAL2, GNG12, KLK6, CD44, COL2A1, KBTBD11, SERPINA5, SYTL2, CXXC5, KRT6B, STMN4, LGALS1, FIGN, SPAG6, POMC, GPR160, PDLIM4, CLPSL1, ITGB7, PLVAP, MME, CTSZ, LSR, DYNLRB2, CFP, OLR1, FHOD3, EGFL6, ACOT4, SLC16A8, STAC2, FGG, NOG, GBP2, BST2, SCGB1A1, CTSH, KCNK2, RAB11FIP1, ABCG2, S100P, EMP3, MDFIC, SUSD3, MFAP4, DUSP4, SMOX, SERPIND1, PUM3, PABPC4L, LAYN, LDHB, DNER, CEMIP2, SLC6A15, HSPA2, IGFBP2, TNIK, SPINK5, SHROOM3, RIPPLY3, ADRA2C, F13A1, STEAP1B, CYP1B1, ZNF773, SLC14A1, ST6GALNAC2, GMDS, IRS2, CILP, PLA2G12B, SIX3, WIPI1, SLC4A4, PSAT1, AQP11, HMCN1, TMEFF2, KRT86, IFITM10, ARHGAP24, NTS, TPSAB1, GXYLT2, CKMT2, FGFR3, CEACAM7, TBX3, ASS1, TLX1, GPR19, RAB19, STC1, SLC13A3, ADGRG2, PLPP4, BCAR3, CXCL8, PNMA2, PTAFR, PRSS16, GPR39, ARL14, SPRR3, P4HA2, DEFB1, LMO3, ENO2, MBP, IVNS1ABP, SLC33A2, CRISPLD1, EDNRB, PIM1, CMKLR2, CNKSR2, DUSP6, TNFAIP8, ADAM12, POU3F2, NAV2, C4BPB, LIPT2, GSTP1, SALL4, SFRP1, SOX5, PARP6, SPINK2, FOLR1, LGI3, DOK7, EPHA7, ADGRB1, HOXB2, LY6G6C, TEKT2, PLLP, DUSP5, DNAJC15, SPINK1, ANKRD24, DNAJC22, IGF2BP2, C3, OLIG1, CNN1, TPBG, ACTL10, ISM1, HBB, PRR15L, SCRG1, SFRP5, ABRACL, EVI2A, SERPINA3, CTSE, PCDHB2, COBLL1, KCNMB4, CCL13, FUCA1, BEX2, MYCN, PTGDS, GPRC5C, CLDN1, EPDR1, SGCE, RHOV, MCTP2, SPARCL1, MDK, MMP10, SH3GL2, ROBO2, CHST9, IRX5, NKD2, PXMP4, PGC, MN1, PRRX1, IL2RA, TUBB6, ETV4, COLEC12, BMX, PRKCZ, C11orf86, RASGEF1A, BMP2, INPP1, H2BC12, TES, CCDC160, IGSF21, ST6GAL2, GPC3, KISS1, FRMD3, CECR2, NRXN2, RASSF10, CARMIL3, COL9A2, SPRR2D, CEACAM1, SOX21, NEFH, MAMDC2, NR0B1, IL2RB, MUC4, CDH1, SLC7A3, MAL, TFF1, PIMREG, ANKRD1, JPH3, FKBP10, LMO1, PDLIM3, FMO5, ST6GALNAC5, CDC42EP3, NAALADL2, FAM3D, CHST11, AGRN, SCML1, RETREG1, ARLN, ONECUT2, SLITRK6, SLC1A2, HYAL1, FUT6, MS4A8, NASP, ITGB6, GPR162, DCLK2, GZMA, REEP4, TPPP, BRINP1, RND2, SLURP1, AOC1, FAM171B, EDIL3, SPOCK1, CFH, PDE6B, TPX2, CD14, MICAL3, PJVK, KCNJ4, CLDN4, MGST1, ETS2, SFRP2, CHST6, SDHAF3, BAIAP2L1, ERP27, DDB2, GJB2, CHST4, ICAM3, PPP3CA, SYNDIG1, CYRIA, GREM2, CLCN4, SEMA5B, TMEM255A, ALOX5AP, PMAIP1, ASPHD2, PRSS21, SLAMF7, ADGRB2, CYP26A1, DDX3Y, CEACAM5, WIF1, FAM133A, CMTM7, ASPNAT, ZBTB7C, DNAAF11, TICRR, TMPRSS11E, SPTSSB, EGFLAM, MSN, HPGD, TGFBI, SAA1, TBC1D8, PID1, TANC2, PEG10, TMEM108, GGT5, PROM2, TM4SF1, SCNN1A, SFRP4, COL3A1, LRP1B, GAS1, RXRG, CCNE1, LPAR6, FAIM2, TSPAN13, SERPINF1, ERICH5, SMIM24, RBPMS2, LGI4, KRT15, TRIM9, GPT2, EPB41L3, SEPTIN11, SCGB3A1, PLA2G4A, NLRP2, A2ML1, YPEL4, NRGN, APOBEC3B, TGIF1, CXCL12, DPT, TM4SF4, RHBDL2, HMOX1, TDRD9, SULF2, DLX3, NAPSA, CALY, NTM, DHX32, ST3GAL6, ACTG2, ERBB2, LTBP2, FYB1, EPB41L2, RHOD, LUZP2, LIFR, SLC22A17, OLIG2, FIBCD1, HRCT1, IFITM3, EBP, F3, AADAC, GYPC, CCK, ST6GALNAC1, COL11A1, LGALS3, FOXL1, CST3, STEAP1, PDZK1IP1, SELENBP1, RPL34, PREX1, TGFBR3, HHEX, PRKCB, BEX4, PLAC8, MCOLN2, TPRG1, ID4, CADM1, CCNI2, CLDN18, TACSTD2, MAF, HSD17B2, ZC2HC1A, IVL, EVA1A, SPAG4, SACK1F, CCL19, DNM1, WLS, SYNE4, IFITM2, NDP, LARGE1, PTGR1, CABYR, VEPH1, SULT1E1, KRT5, GOLGA8A, TTBK1, PKIA, KIRREL2, SOSTDC1, BMP4, DHRS9, CILP2, GSTO1, GPR87, VTCN1, EMX2, NPY, ARC, BMPR1B, VAMP8, GGH, PLS3, NEURL1, GASK1A, MAG, DPEP1, KRT7, SFN, FAM107A, HOXA9, FABP6, SCG2, SPNS3, TCEAL3, SIM2, SERPINB5, VAV3, PVALB, CITED1, HPD, HMGA2, XYLT1, MOXD1, MESP1, GLIPR1, ITGAL, PPP1R3D, CAPN9, C6orf141, GPX7, AARD, ALKAL1, COL18A1, TNFRSF10D, PPP1R14C, SEMA3A, CLDN2, GIMAP2, GREM1, ELOVL6, CHST2, IL1B, CFI, ALDH1L2, PLPP2, CNTFR, SGK1, TCEA3, PITX1, PLXNA2, LYZ, APOH, MT1A, CRYM, NSUN5, BRINP3, CCR2, GSTA2, GAL, IL6, LILRB4, CDH17, SLC6A1, ASH2L, FAR2, APOBEC3A, SNX10, PALLD, PYY, IFI27, PCDH19, BFSP1, TMEM158, INPP4B, RAB39B, VIM, CEP15, SEMA3B, HOPX, CYP27C1, TPST2, GALNT12, KLK5, STRA6, NID2, SHD, LIX1, PDGFC, TMTC1, SEMA4A, FAM167A, CFL2, DLL3, SAMD11, HMGCS2, S100A9, RGS16, CAB39L, MYOF, SCUBE2, ECHDC3, ANXA3, SERPINI1, ERMP1, WFDC2, BACE2, GNAI1, PTGER4, SLPI, IL3RA, MAPK4, FMOD, OSCAR, TMCC2, SNCAIP, HMGN5, TIMP2, SOCS2, HPDL, S100B, KPNA7, SNCA, ULBP2, RAET1G, CDH10, NANOS1, C1orf116, CNTN1, AMER2, UGT2B7, SCG5, UBXN8, GGT6, OSBPL10, BRF2, LYPLAL1, SPDEF, AKR1C1, GBP6, IGLL5, METTL22, ROR2, RAET1L, MTARC2, TRIM22, TENT5A, COL1A2, IGFBP5, GATA3, ABLIM1, DUSP26, FDCSP, UBE2E2, TBX21, KBTBD12, SAMD5, NDRG4, SDC2, SFTA2, FAM111B, P3H2, SFTPA1, PHLDA3, MSR1, HAPLN2, UBE2L6, COLGALT2, ADM, ASTN1, COL10A1, EFR3B, SLC6A11, EPN3, CARD11, SUSD2, PTPRZ1, ALB, SLC7A11, TNFSF9, CACNA2D3, CLEC11A, SAMD9, TSPAN1, SNAI2, CPNE8, LGALS4, TTR, CAAP1, STC2, MTARC1, FKBP1B, ALPG, GSTA1, DSC2, IFI6, PTN, HYI, OTUD1, KLK7, STAP2, G0S2, MTCL1, RFX5, DZIP1, ARHGAP36, OPN3, MT1F, ATL1, PRSS1, AZGP1, KCNJ16, THBD, COXFA4L3, CT83, NUDT7, GKAP1, RDH10, C1QL1, KIFAP3, CYP24A1, CD1D, FCMR, SCN3B, CPVL, CFAP45, LCN2, WTIP, AKNA, RASEF, ERRFI1, ZFHX4, ANGPT2, FOXS1, QPCT, MAPK10, DNAL1, GADD45B, H4C3, ICAM1, SLFN13, RNF175, WT1, KCNN3, PLA2G5, KRTDAP, CISH, CTHRC1, GALNT13, CYB5A, CDKN2C, EPHB6, DUSP10, BTBD17, PLEKHS1, SPRR2A, CORO2B, CLDN16, THBS4, SLC17A4, HPCA, SYT4, STOM, TCEAL2, ST8SIA6, ALDH2, SRPX, RRAGD, CST6, ST6GAL1, CXCL9, PIP, IGF1R, AIM2, DRC11, LMX1B, IFI44L, FOXE1, PYCARD, ARID5B, CMTM3, MLLT11, FGB, LXN, FOSL1, PDX1, GUCY1B1, DYNC2H1, EIF5AL1, FAN1, GLRX, GMFG, SH3BP5, FOXF1, CAPG, AQP3, KRT14, SAMD8, RAB20, KCNIP3, MYOZ1, NME3, CCDC152, CACHD1, DPYSL5, SACK1D, RGCC, RDH16, HSD11B1, BLNK, DIP2C, NETO2, COL28A1, CCDC74A, CLIC6, TFF3, TRIM44, SLAIN1, RAB3C, VSIG1, SLCO4A1, CPLX2, MOCOS, CALB2, SLC46A3, HABP2, CMBL, FOSB, CDIP1, SERPINB6, GHR, FAT1, LHFPL3, FOXF2, SLC28A3, ADAMTS2, KLK3, THNSL2, SUCNR1, MPEG1, SEMA6A, PRLR, A2M, RAP1GAP, HSPG2, ARHGEF19, TFPI2, RCOR2, ADORA1, ABTB3, HES4, DYNLT3, CPA3, RBP5, C1orf54, PSD2, PGM5, NEXMIF, BEX5, SLC26A3, KRT20, CACNG7, SLC7A5, HLA-DQA1, SBSPON, PIPOX, SNCG, CCL8, ESRP1, ALDH3B1, MTHFD2, GPD1, GFPT2, GLYATL2, DAPL1, MAFB, POF1B, HTRA3, PPP4R4, ALKAL2, CC2D2A, RAB15, KLHDC7A, ARL9, FAM149A, LACTB2, HSD17B8, NME4, SLC7A2, RRAS, GBP5, SPRY2, NMU, COL15A1, CPB1, ALDH1A2, SSTR1, KRTCAP3, MID1IP1, MOK, CD38, KCNS3, ZNF415, KLRG2, ARG2, CDH4, FILIP1L, CCN5, SPRR1A, TCEAL7, EFS, CTTNBP2, MAP2, SOWAHA, GABRG2, GLMP, ADGRA1, NAPRT, PTPRC, KLK10, RTP4, GRB10, FBXO2, EMID1, LRRN4CL, ACE2, MAPK8IP1, LAMP5, IGF2, S100A1, ZNF860, NRXN3, CST7, FAM43A, NTRK2, IFI16, TNNI2, PYROXD2, CHST7, CALML5, HORMAD1, CXCL11, MECOM, CTLA4, CRYBG3, HS6ST2, GSDMC, SLC43A1, LARP6, NCCRP1, S100A2, COL17A1, PDZD2, LRRC31, APOBEC3G, GDPD5, HKDC1, ANXA13, H2BC5, TSPAN2, ELF3, FOXG1, HERC5, NPTX1, TMOD1, PROS1, FMN2, PTGFR, SLC44A1, GZMB, ABCA12, AKR1C2, ASPHD1, RHCG, AQP5, DCN, GNG4, C2CD4A, IER3, HSPA1B, GNG11, SALL1, NMB, FERMT2, ETV5, TMEM176B, CDKN2A, EN1, IRX1, TIAM2, ACSL1, JCAD, CRLF1, ILDR2, CUX2, GPR143, ATP6V0A4, DOK5, ERMN, DES, SACK1E, FGA, LILRB2, RAC3, ADCY8, CLDN6, CADM2, HLA-C, TMEM139, GJB6, DKK1, MEDAG, PYGL, MINPP1, PRODH, TFF2, NDFIP2, WNT4, EPCAM, ETV7, CLSTN2, KLK4, AK3, FBN3, ODAM, SPINK4, TFAP2C, NALF1, IRX2, MATK, GRIA4, PDPN, PAG1, TAF12, PIK3CG, MKX, SCGB3A2, LPL, STK32A, NGEF, LMTK3, RGMA, PRRX2, AEBP1, IGFBP1, CXCR4, ZNF853, SDR16C5, PWWP3B, ID1, CCL20, TNFSF10, NOTUM, S100A16, STEAP4, SPDYC, CP, ACP3, SULT2B1, PXDN, ACKR4, LEFTY1, CD68, LHFPL4, DERL3, SLC39A11, ROS1, DNAJA4, POPDC3, TNNI3, PI16, CD200, REG3A, GATM
